Paper: PMC11521912
Gene lists read by software from the paper's tables and supplementary files (Rummagene). Names were converted to human gene symbols, whatever the organism studied; row order is not kept.

Column: fmolb-11-1434398.nxml-TABLE_1-Interacting_protein
Genes (8): DAXX EZH2 RAD21 SMC1A SMC3 STAG1 STAG2 TPP1
